Gene lists read by software from the paper's tables and supplementary files (Rummagene). Names were converted to human gene symbols, whatever the organism studied; row order is not kept.

Genes (10): CCND1 ESM1 CDK18 FABP7 NOL3 CAV2 EGLN3 PPIA TMEM45A LOX
Column: 12894_2019_542_MOESM3_ESM.xlsx-Statistics-Unnamed_1; 12894_2019_542_MOESM2_ESM.xlsx-Statistics-Unnamed_1
Caption: Cycler 480 (Roche) using the QuantiTec SYBR Green PCR Kit (Qiagen) as previously described [**3**]  Additional file 3: Metastatic cancer samples were taken as a separate group and compared to non-metastatic

Genes (29): LZTS1 ESM1 EGLN3 LOX FBXO17 NOL3 GAL3ST1 CAV2 RAB42 COX4I2 CDK18 MET NPTX2 STC2 CP BARX2 COXFA4L2 FABP6 TMEM45A CCND1 LPIN3 ARHGAP42 FABP7 DOCK6 ANGPT2 CA9 PALD1 CYP2J2 PPP1R3C
Column: 12894_2019_Article_542.nxml--GENE
Caption: (Cq < 33) detectability were selected for the second stage of blood testing with 2**4**  Evaluation of expression in the second stage of blood testing with 27 samplesEGLN3CCND1CAV2ESM1CDK18TMEM45ALOXNOL3FABP7

Genes (9): NOL3 ESM1 TMEM45A CCND1 CDK18 EGLN3 LOX CAV2 FABP7
Column: 12894_2019_Article_542.nxml--Candidate_genes

Paper: PMC6998103
